Paper: PMC6918914
Gene lists read by software from the paper's tables and supplementary files (Rummagene). Names were converted to human gene symbols, whatever the organism studied; row order is not kept.

Column: jnd-6-jnd190427.nxml--Gene_symbol
Caption: one of the most common and recurrent pathomechanisms in IPN and other neurodegenerative diseases (**Table 1**)  Overview of genes causative for IPN-related disorders involved in axonal transportTUBB3NEFLNEFHHSPB1HSPB8INF2DYNC1H1DCTN1BICD2KIF1AKIF1BβKIF5AHNRNPA1ATL1ATL3GDAP1MFN2REEP1SPTLC1SPTLC2TRPV4VAPBDNM2GANRAB7SPG11
Genes (25): REEP1 SPTLC2 TUBB3 GDAP1 TRPV4 NEFH NEFL KIF5A SPTLC1 BICD2 KIF1A ATL3 SPG11 KIF1B VAPB DCTN1 HSPB8 DNM2 MFN2 ATL1 INF2 HNRNPA1 DYNC1H1 GAN HSPB1
